Paper: PMC11986977
Source: Rummagene, which extracts columns of genes from supplementary tables. Genes are given as human symbols even where the study used another organism, and not in the table's order.

Column: mmc1.pdf-3-Nucleotide; mmc2.pdf-15-Nucleotide
Genes (5): CD4, GPANK1, MSH5, TWF1, WHR1
